Paper: PMC2652633
Gene lists read by software from the paper's tables and supplementary files (Rummagene). Names were converted to human gene symbols, whatever the organism studied; row order is not kept.

Column: v1.xml-Table_1-Gene
Genes (5): CPE, PCSK1, PCSK9, PCSK5, FURIN
